Gene lists read by software from the paper's tables and supplementary files (Rummagene). Names were converted to human gene symbols, whatever the organism studied; row order is not kept.

Genes (10): IDS IDUA HGSNAT NAGLU SGSH ARSB GNS GUSB GLB1 GALNS
Column: diseases-04-00040.nxml--GAGs_Accumulated
Caption: resulting in severe dysfunction [41]. The most important data for mucopolysaccharidoses are summarized in **Table 3**  The most important data in mucopolysacharidosesIDUADS, HSIDSSGSHNAGLUHGSNATGNSGALNSGLB1ARSBGUSBHYAL

Paper: PMC5456325
